Gene lists read by software from the paper's tables and supplementary files (Rummagene). Names were converted to human gene symbols, whatever the organism studied; row order is not kept.

Genes (12): ABCB1, BRCA1, CDKN2A, ESR1, FOXC1, GSTP1, IGF2, MGMT, MLH1, PPP2R2B, PTEN, RASSF1
Column: 1471-2407-13-456.nxml--Gene; 1471-2407-13-456.nxml--Unnamed_0
Caption: p-values, and the 95% confidence intervals of the hazard ratio were summarized in Table **6**  Multivariate survival analysis - continuous methylation dataGSTP1IGF2MLH1ERTP53N 1N 2T 2T3T4

Genes (10): ABCB1, BRCA1, CDKN2A, ESR1, FOXC1, GSTP1, MGMT, PPP2R2B, PTEN, RASSF1
Column: 1471-2407-13-456.nxml--GENE
Caption: p-values, and the 95% confidence intervals of the hazard ratio were summarized in Table **6**  Multivariate survival analysis - continuous methylation dataGSTP1IGF2MLH1ERTP53N 1N 2T 2T3T4

Genes (6): CD4, GSTP1, IGF2, MLH1, SLC25A5, TP53
Column: 1471-2407-13-456.nxml--Covariate
Caption: p-values, and the 95% confidence intervals of the hazard ratio were summarized in Table **6**  Multivariate survival analysis - continuous methylation dataGSTP1IGF2MLH1ERTP53N 1N 2T 2T3T4

Paper: PMC3819713
